Paper: PMC12019336 (part 2 of 2)
Source: Rummagene, which extracts columns of genes from supplementary tables. Genes are given as human symbols even where the study used another organism, and not in the table's order.

Column: 41467_2025_58868_MOESM6_ESM.xlsx-Sheet1-Supplementary_Data_4_List_of_differentially_expressed_genes_between_IKAROS_WT_and_KD_B-ALL_cells_DESeq_s_Wald_test_followed_by_BH_correction
Genes (1165): MGAT4B IL17RE PTPN23 SLC17A9 FURIN NUDT22 EPG5 SRGAP2C ANKRD28 MSTO1 GPCPD1 ARHGAP1 TOB2 POLR3A ZNF224 NOL4L PHF12 ACTR1A SIRPA LAPTM4A TIAL1 PRKAA1 HDAC7 RPL13A LENG8 WDR55 ACP2 LMBR1L ZNF74 TVP23B SLC16A9 SYT11 ERGIC3 ATG2A TIFAB BAHD1 DEF8 ABI2 TNIP1 WWP1 SFXN5 ZNRF1 PGAP1 PLSCR3 RUNDC1 COPS7A SAMD8 CYTH2 CLPB ABCA5 SH3TC1 TBC1D17 STARD3 ABCB6 ARHGAP32 POFUT4 PRKAB2 GRINA TSPAN14 RPL18 PLAUR BMP1 GRAMD1A OGFR TLL2 HERC6 TMEM150A SLC23A2 PEX5 SUSD3 OXA1L PSAP SOX7 MAP3K5 PALS1 MARCHF3 HPS6 GTPBP3 CTSL MOGS BMP2K RUFY3 KIFC2 PCGF2 OTUD4 GNG10 SFMBT2 ANXA2R HIF1A TOGARAM1 TAP2 HGF SEMA6C NADSYN1 INPPL1 ISY1-RAB43 EHBP1L1 LATS1 FNTB DDOST RAB15 HIPK3 BCL2L2-PABPN1 CREG1 TPRG1L TNFRSF10B GIMAP4 BCL2 CIC NPEPL1 CACNB4 TTC9C CELF1 ZNF706 BUD23 INKA2 SIPA1L2 GATAD1 ZNF740 FHIP2A S100A13 MRTFA ELOVL1 ADAM19 KDM5B PBX2 SH2B3 MGAT1 VARS2 FBXL19 COX7C TSPO RGPD5 METTL3 NOD1 TPM2 NAB2 COLGALT1 ACSS1 ATRNL1 SELENOO ST8SIA4 DEPP1 MAN2A2 CDK16 SZT2 CDC42EP3 DNAJB5 SSH2 ASAP1 SUPT4H1 ARMH1 FZD6 PPT2 ZBTB4 STK32B KCNJ2 ACVR1 NRROS HGSNAT RASSF4 SELENOW YPEL5 MTRF1 NFKB2 R3HDM4 SPIRE1 PPRC1 EHD2 PRKCQ PTPRB BIN1 KCNK6 SCAMP2 B4GALT3 INSR TSPAN17 ABHD4 LPCAT4 OSBPL7 SNX16 SV2A CRACR2A PPP2R5B ANKRD42 UBE3C KDSR REEP5 EIF4A2 IRF1 LRRC47 SCAP CALCOCO1 CTNNB1 MACIR MFSD12 RIPOR1 ARPC3 AUH ZNFX1 GAB2 ZDHHC3 MOV10 LMO2 PARVG CSRP2 TBC1D4 SECISBP2L RNF216 MAPK1IP1L TMEM165 LRRFIP1 PXDN TAF6L TSLIG3A RGL1 RGMA CLDN12 SERPINH1 CMTM8 INO80 LRP8 PDGFRB PRDM7 ZDHHC9 ZSCAN2 ZFYVE1 IL6ST ZNF747 ARHGEF17 TLE1 MUC4 RBM19 SUN2 SNX14 DHX33 KDELR1 CCNB1IP1 H3C6 RFTN1 PIK3C3 ZYX RNF19A AGO2 CNN2 ZNF608 RASIP1 FCGR2A GALNT14 ADM APBB3 CYTH3 PLK3 DFFB RAB5B PTK7 RSAD1 HLA-DMA RECK TRIM65 SAMTOR LAMC1 FBXW7 HRH2 ZC3HAV1L RAB11FIP5 ATP8B2 ADAM9 JMJD6 RFX1 ELMO1 ZNF442 DGKZ DGCR8 C20orf96 FKBP15 LGR5 KLHL36 LARP1 TGM5 CTSG RUNX1 LAMB1 MKRN1 RBPMS IKZF2 SLC27A1 ST6GALNAC6 TMEM219 STAG3 CSRNP1 DRAM1 SYPL1 SLC38A12 GIGYF1 GAL3ST4 FYRD1 LPAR6 EEF1AKMT3 DNAAF9 MCTP2 ZNF629 ENG GLG1 ADGRE5 GNG11 SUPT7L B3GNT2 MDK PTK2 ASB6 ZNF175 RPS2 LDB1 TSC22D4 SPRYD3 TUSC2 DUSP22 DLL4 GIT2 IRF3 TOB1 SS18 PRCP BLTP2 NGFR SCART1 ZNF81 RFX5 CSKMT SCAMP3 NR2C2AP IQSEC2 SPRYD7 PLEKHO2 GNPDA2 RPL3 ESRRA NFE2L3 PBXIP1 SMAGP ZNF433 RHOQ ZNF276 GPATCH4 ATG14 CBX8 USP31 HEATR6 ENTREP3 MICA ZBTB39 GNB4 CMTM3 PARP12 BTD MOB2 IGF2R TNFRSF1B PSD3 ABHD15 COMMD1 SGK1 PAQR6 PLK2 CD63 SLC12A6 TMEM120B DACT1 TMED4 PLAG1 EXTL2 SIN3B TNFSF4 PRR5 TTPAL ETV6 CUTA GCDH KDM3A FAM171A1 NR4A3 ATOSB GPBP1L1 TMEM138 ZBTB43 ZSWIM8 DISC1 GID4 SMARCD2 PFAS RAB1A NAGK SFT2D3 TFIP11 ACBD5 KIAA0040 PDIA4 WIPF2 NRN1 VPS33A HARS1 ASPHD2 MDFI SPRY2 PCYT1A STK10 RNF111 RASD2 TNFSF9 DCUN1D3 ATP9A C3orf52 CD82 CD48 PIEZO1 MFNG TXLNA ESAM CRIM1 TCTN3 UBASH3B NDST1 AHDC1 SPG7 CARM1 SH2D3C SLC25A32 UBE2Q2 WSB2 CACNA2D1 CTHRC1 ZFP36L2 SQSTM1 SEMA3D FUCA1 ACOT9 IMPDH1 SLC37A1 CORO2B GBP4 AZI2 PHB2 FAM168A SLX1B IL4R CALML4 AMPD2 ORMDL3 REP15 TRIP10 KAZALD1 KIF16B IGF2BP3 CCNYL1 ADAM17 TP53INP2 FZD7 SLC2A3 TYSND1 CLP1 PISD GARIN1A TUNAR SOCS2 FRMD4B CD99 NAV1 DCLRE1C RXRB RBFOX2 RCOR3 MAPK13 NLRP3 EMB RAG1 NECTIN2 MAP3K11 RABL6 LRRC8D EFR3A SMAP2 MYO9B TESK1 FAM120A RAB31 ABRAXAS1 UBE2W RPL37 KCNS3 ELMO2 CDK6 COL11A2 DNAJB2 TCIRG1 SNX33 YBX3 MGST2 ZC3H12D STK35 CCDC186 NCR3LG1 ANKZF1 CAMKK1 PCGF3 STX12 ENTPD4 IPPK A2M CRTC2 NDRG1 MAML3 SLC41A1 FXYD5 RERE DNMT3A SHKBP1 PPCS MC1R SLC39A7 FERMT2 LZTS2 FOXO4 KCNK3 PRKCSH RAPGEF2 CTDSP2 CSRP1 KPNA6 SOX11 CHIC1 CREBRF IRGQ CSNK1D ZKSCAN8 ATP2B4 LGALS3BP SERPINB1 IL18BP WASHC2C ACVR1B MTF1 RAB13 SDCBP2 MLKL ID3 CD40 EXT2 SCRN2 STT3B CLEC11A DENND4B SRPRA SNTB2 DOLK LRP12 PGM2L1 LCK GAB1 NAGA YOD1 CPOX OVGP1 RNF103 TIMP2 DGAT1 PLXNA1 CD34 TMEM140 IGSF3 PTGER4 RAPGEF3 EZH1 MSRA PGM1 PCDHGB2 SLC35B1 CD68 PIGS GRAMD1C MAN2C1 SLC45A3 SH3RF3 ZCCHC2 USP35 MTMR14 RPS13 UBALD2 KRTCAP2 CAPN5 ARHGAP12 PEDS1 TMSB10 GMFB PTTG1IP BRWD1 EML4 SLC35C1 ANKRD13C ABCD4 KLF3 LIMA1 FLI1 CFL2 PLXNA3 EPN1 CRTAP MUC19 ITGA5 ZNF844 WDR59 ARHGAP31 PCDH12 KHDRBS3 TMEM184B BCL6B VPS45 DICER1 NFS1 PAM ARL15 RPS6KA4 TTC39C MTSS1 PPP1R3B SKIC2 NECAP1 WDTC1 CTDSPL NFE2L2 CARMIL1 PRR29 SYNRG RPS12 LRCH4 PAX5 CCDC107 RAB17 NPIPB3 IFT57 BTN2A1 ARAF ECM1 UBE2Z VAC14 EI24 ZDHHC17 PER1 PDE4B KLHL42 IPO7 SLC25A24 MIDEAS TWF1 GSTK1 SYT1 ZNF286A P2RX1 RPS20 ATF6B CACNB2 PTPRE GSN WDR4 DGKH CIAO3 CDH24 TIPE1 CS TBCEL ADGRA3 PGAP3 MYLIP PTK2B NOP2 SUSD6 CASC3 MON1B CABLES1 GSDMB SLC30A7 CALN1 MLLT6 MERTK PRKAG1 GRAMD1B ANKIB1 ARID3B XKR8 CPEB3 YPEL3 CDADC1 CAMSAP2 RHEX WASF1 CD2BP2 PLP2 MAPK6 STRIP1 ROCK2 DDX31 PROS1 NHLRC2 SLC9A9 MYO1B MDGA2 ZMAT3 PLEKHG2 RPLP0 DIPK1B RNF38 LRCH1 ENAH STAT5A ERG ZFYVE26 NR4A1 BSDC1 SLC38A7 ABCC4 ZNF3 ATAT1 ANKFY1 TMEM168 BAZ2A L3MBTL3 BCKDK ATG9A CD58 MTCH1 CCNL2 PLAGL2 RNF24 SLC29A3 RBMS2 BCHE EXOC7 HLA-E DEDD MLXIP MEF2D KLHL15 FYN ATRN ZNF778 RSPH4A DENND1B BICD2 TNFAIP1 TRIM14 PSME4 GPR176 ARSA TCF7L2 PHTF1 EFNA1 CLTC FYCO1 S100A16 RNF149 TRAM2 TP53I3 SEMA3F KCNN4 GALNT2 WDR81 CLN6 NYNRIN SLC66A1 STAM PNKP MTMR9 MADD SPAG7 DAG1 ZNF280B STK11IP PARP14 NFATC4 RGL2 MAGED2 KLHL28 PTPN14 APMAP HLA-F SPRY1 CBR4 MUS81 UNC119 TAP1 ZNF343 ZC3H10 FPGT-TNNI3K CASK PLIN3 SSH3 RPSA MYBBP1A PDCL SHANK3 STAT2 MRPL34 TM9SF2 LIN7C LDB2 PGGHG PHKG2 GPR174 STX3 STYXL2 ALG3 SCARB2 FNDC3A FAM50A TPST2 MED19 KIF3C KDELR2 ABCA2 OCRL NETO1 THBS4 TFPI CTSA UPK3BL1 CACNA1A RPL29 GNA11 TMEM87A PRDM1 RICTOR BCL11A IFIT3 TRIM8 HBP1 RETREG2 SLC52A2 GOLGA8B RPL13 POMGNT1 WIPI2 STX6 LIMD1 CD33 VMP1 TINCR ARHGAP29 DNMBP GIPC1 SLC22A16 PPP1R12C EPHB4 FBXO7 AIDA NCKAP5L CMTM4 RPL23A SHFL EEF1G ANKRD13D DELE1 ARID5A PIGT TGFB1I1 GPR180 CD53 GPAT4 ULK1 PLCB3 TBXA2R FUT4 FAM219A C18orf21 GNS GGA1 ELOA GNB2 APOL2 SLC51A PRDM11 ASAP2 ALS2 UBALD1 HECTD3 UBE2J1 SLC35F5 HADHB TBC1D9B TSKU ST3GAL1 C2orf69 MED25 MED21 VSIG10 DYRK2 NOTCH1 USP6NL NEK7 WDFY1 PIP4P1 VWCE ARMCX2 TMUB2 JOSD1 CERCAM TMEM245 BACE2 TST CDKN1A EGLN1 SETD1B ZNF581 CEMIP2 PLXND1 VWA5B2 MAN1A1 ST7L WSB1 TMEM201 CRK SLC2A4RG PDE8A DDR1 YIPF1 SLC37A3 SSR4 ZNF529 MED13L YPEL2 EPHB2 DIPK2A FOXP1 NFKBIZ TRIM62 YEATS2 NMT2 FNDC3B GREB1 LPIN1 RHEBL1 MEGF6 RASA3 SLC35D2 SLC26A9 NCF2 SNURF SLC7A6OS ZNF513 P2RY14 FAM43A KMT2E UBXN8 ANTXR2 RTEL1 TRAPPC14 ZNF440 ITGB1 ZFYVE27 TMC6 SNX12 USP36 CLN8 DHRS1 DOK4 STX16 TLR3 SLC39A1 NCKAP5 NES IRS2 PRKCE SLC25A22 SERINC5 MRPL10 PEX11B BAALC VKORC1 PHACTR4 PROCR PNRC1 OGA TARBP1 DOCK10 AMMECR1 TP53INP1 GLB1 PLXNB2 PYROXD1 SEMA4C G6PC3 TMEM9B SP100 HLA-DMB SEMA4B CTSD TXNIP CCND2 GYPC VANGL2 DNAJC25-GNG10 ARMC9 BMF SH3PXD2A ZNF337 RNF213 SAT2 PILRB ARMCX4 SERTAD2 ZBTB9 TTC7A GOLGA8S FBN2 PDLIM7 MARCHF8 ADCY6 PDIA6 CAMTA2 BACH1 GNG12 ITSN2 ZNF785 RAI14 BAHCC1 MTFR1L RNF217 ALCAM VAMP1 KLHL11 LSM11 ZNF687 EPAS1 PRKCD ZNF496 BTBD7 DIPK1C MAPKBP1 FHOD1 C8orf76 SLC39A11 MXRA7 TMEM132A TRIM27 GRK2 MRPS12 POPDC1 ATXN1L PRKCH CHMP3 EIF3L RPL10 GORASP1 HMGA2 NFKB1 SEC31B TANC1 AREL1 ZNF580 ERGIC1 TMEM25 TGIF2 RAMAC MAP4K3 CBX6 COX10 NKG7 CRMP1 IER5 RHOBTB3 CIAO1 NR4A2 NR6A1 CAPN1 TMEM101 EML3 DPH1 TRIB1 KSR1 SLITRK5 VCL PPM1F DCTN4 MEAK7 SRRM2 ISG20 NUBP1 AP2S1 SPATA2 YES1 PODXL FAM234B MAST3 CTSB MBD6 KLHL5 ARHGAP10 LAPTM5 CHPF2 ASAH2 EVI5 UXS1 EDEM2 LATS2 PCTP ARMC6 ODR4 OSBPL10 SERPING1 TRIM22 CPT1A RPL36A RIC1 AJUBA SLCO5A1 NUCB1 EIF2S3 RCBTB2 ADIPOR1 ZNF672 EFNB2 REEP3 BTG2 TRIM71 IFI16 FCHO2 ITPR1 PTPN7 VPS54 PLCB2 PUDP TBKBP1 MTF2 DAB2 SH2B1 SLC25A6 CHST15 UBFD1 SLC38A9 PGBD2 KLHL3 C6orf89 GABARAPL1 NTRK1 GLMP TRAK1 CKAP4 SLC27A3 IER3 RPS14 PREX1 SIRT4 TBC1D13 ZNF358 PSMB5 SPG21 CHN2 ETV7 GIT1 PLBD2 BCL2L2 HEY2 KPNA1 SPRY4 SEC23A DSC2

Column: 41467_2025_58868_MOESM9_ESM.xlsx-Fig_S7-Fig_S7A
Genes (10): EBF1 TCF3 TCF4 ID4 BCL11B BCL11A POU2F2 ELF2 SPI1 ID3
